Gene lists read by software from the paper's tables and supplementary files (Rummagene). Names were converted to human gene symbols, whatever the organism studied; row order is not kept.

Genes (30): ATXN1, BBS10, BTG1, CCR2, CDKN1A, CSRNP1, DDIT3, DHFR2, DUSP1, DUSP10, EIF1, GADD45B, GIMAP8, JUN, JUND, KDM6B, KIR3DS1, KLF6, METTL13, NAMPT, PDK4, PLK3, PMAIP1, PPIF, SETDB2, SNRPA1, TENT2, THAP2, TSC22D2, ZKSCAN7
Column: pone.0187274.s001.docx-0-Unnamed_0
Caption: Humans (Roche Diagnostics) were used. Primer sequences used in the study are given in **S1 Table**  Details of primer sequences and UPL probe numbers of the genes studied using real time PCR.(DOCX)  Click here for additional data file

Paper: PMC5697823
